Paper: PMC5395655
Gene lists read by software from the paper's tables and supplementary files (Rummagene). Names were converted to human gene symbols, whatever the organism studied; row order is not kept.

Column: Table1.XLS-EC4115-Unnamed_1
Caption: from humans and those from the five studied strains of E. coli. Supplementary Table **1**  List of the predicted inter-species PPIs involving human proteins and those from the five studied strains of Escherichia coli  Click here for additional data file
Genes (157): EEF1A2 ABCA5 GGT1 EMCN PDE8A TXNRD3 ACO2 AK5 PFKL ACAD11 ABCA6 AMT NPPA MPP2 ACSM5 CANT1 ABCB4 HTRA2 ABCC8 UBA52 TP53RK PRDX4 GOT1 NPPB G6PD DHRS7 TYMS ITGA2B ALDH1L1 GPX4 ASRGL1 OSGEPL1 PDPR ABCB6 ALDH4A1 SLC37A3 ABCA12 SLC37A2 GPX5 GSTA2 ASNS ABCC11 PFKFB4 ABCC3 ACVR1 GGT5 SOD2 ABCA2 TAP2 ABCB9 MME AK7 ALDH3A1 DPEP1 OGDH CYP3A4 ENPP1 POR ALDH5A1 GBE1 ABCC10 LEPR SART3 APOA2 NMNAT2 NDUFS2 ABCG2 SLC37A4 HSD17B11 CS CTH AMPD1 MGST2 SDR16C5 ATP6V1B2 ABCB1 PINK1 CFH ANKAR AK1 E2F1 PRL ENTPD8 ABCG8 ABCC9 CASK ABCA10 H6PD ALPI AMPD3 ABCA9 FBXO3 NDOR1 ATIC APP ALDH9A1 ARG2 ENTPD4 GMPS HSD17B8 ABCC6 ALOX5 ACSM3 PYGB ABCD1 ACADM LARS2 NFKB1 SDR9C7 BDH2 CANX CBS UXS1 DHDDS DHRS9 DCTD ABCG4 NOS3 CD38 GOT2 ALDH16A1 PPIA ALDH3B2 TGFA DLD ABCB8 MAPK14 ABCB5 P3H1 PRLR IMPDH1 ABCC4 ALPG KHK ALDH3B1 ALDH1A1 BSG GALT ACP1 AGMAT MRPS2 LAP3 PNP PECR GGTLC1 MPI GSTZ1 MPP4 ENTPD1 TNF ABCG1 CCDC6 YY1 FKBP2 IDE INS-IGF2 AK2

Column: Table1.XLS-EDL933-Unnamed_1
Genes (162): CD38 HSD17B8 TXNRD3 ABCB5 ARG2 GALT SLC37A3 CFH KHK CBS ALOX5 ALDH4A1 GMPS PFKFB4 AMPD3 CCDC6 BSG PRL AK1 G6PD ABCG4 OS9 AK7 HSD17B11 ABCD1 GPX4 ABCB8 ABCC8 CANT1 ABCC6 TP53RK APP MPP2 ABCB4 ABCG8 EMCN ACSM5 APOA2 ALDH3B1 OSGEPL1 HTRA2 ACO2 PDPR TYMS LARS2 ENTPD1 DPEP1 NDUFS2 BDH2 ASNS PNP ABCB9 SYVN1 ABCA6 GUSB ACP1 FKBP2 NPPB GGT1 ENTPD8 ATP6V1B2 ASRGL1 ABCA2 GOT2 MRPS2 OGDH ABCG2 ABCA5 CANX TGFA NOS3 ACADM H6PD MPP4 E2F1 GOT1 MPI ALDH16A1 NPPA ALDH3A1 CS SOD2 DHRS9 IMPDH1 ALPG SART3 PPIA EEF1A2 PINK1 MGST2 ALDH9A1 INS-IGF2 ACSM3 AK5 DCTD TAP2 LEPR ABCG1 DLD ACVR1 UBA52 ABCA10 UXS1 MME GGT5 ATIC ALDH5A1 ABCC4 ALDH1L1 DERL1 SLC37A2 ITGA2B AGMAT CASK POR MAPK14 ABCB1 YY1 SLC37A4 GGTLC1 AMPD1 NDOR1 ALDH3B2 SDR9C7 PECR ANKAR ABCB6 PDE8A ACAD11 GSTZ1 NMNAT2 P3H1 ABCC10 ABCC3 IDE AMT ALDH1A1 CYP3A4 ABCA9 NFKB1 AK2 ABCC9 PFKL UBE2J1 PRLR PYGB DHDDS SDR16C5 GBE1 ALPI ABCA12 GPX5 ENTPD4 ENPP1 FBXO3 CTH ABCC11 TNF PRDX4 GSTA2 DHRS7 LAP3

Column: Table1.XLS-Sakai-Unnamed_1
Genes (161): DHRS7 G6PD MME AK5 ENPP1 NDOR1 DLD ARG2 AGMAT ACP1 NMNAT2 ALDH1A1 IMPDH1 ACADM AMPD1 ABCA9 CD38 ALDH3A1 PDE8A DHRS9 P3H1 UBA52 ALDH1L1 ACSM5 GMPS ABCG8 NFKB1 PFKFB4 OGDH OSGEPL1 ABCA5 AK2 MPP4 CANX MPI POR ITGA2B ABCA6 PRDX4 PFKL GPX5 GPX4 MGST2 LAP3 EMCN ANKAR PRLR SLC37A2 DCTD TXNRD3 PNP ASNS ABCC9 ACAD11 SART3 TP53RK DHDDS EEF1A2 GGT5 DERL1 ACO2 ABCD1 GBE1 SYVN1 IDE CS YY1 GOT2 ALDH3B2 FBXO3 AMT ABCG2 ACVR1 ABCB1 ABCA12 PRL PPIA ABCC4 TYMS SLC37A3 NDUFS2 GOT1 CCDC6 E2F1 LARS2 KHK MAPK14 HSD17B11 AK7 PINK1 TAP2 SOD2 PYGB BSG FKBP2 ABCC10 ALDH16A1 SDR9C7 PECR ABCC11 ALDH9A1 MPP2 ABCB4 H6PD HSD17B8 ABCB9 UXS1 NOS3 ENTPD8 ALPI ABCB5 ENTPD1 ALPG ABCC8 NPPB ATP6V1B2 ENTPD4 AK1 CASK GALT PDPR ABCB6 AMPD3 SDR16C5 MRPS2 CBS TGFA TNF ALDH3B1 GGT1 NPPA ACSM3 ABCB8 ABCC6 CFH GSTZ1 CTH ABCG1 GGTLC1 CANT1 ABCC3 ABCG4 APOA2 ABCA2 ALDH4A1 OS9 ATIC BDH2 ASRGL1 SLC37A4 GSTA2 APP DPEP1 HTRA2 ABCA10 UBE2J1 CYP3A4 LEPR ALDH5A1 INS-IGF2 ALOX5

Column: Table1.XLS-TW14359-Unnamed_1
Genes (158): CYP3A4 CANT1 ALDH1L1 ABCB6 PFKFB4 GSTA2 NPPB ABCG1 ABCG8 INS-IGF2 SDR16C5 ABCC3 NMNAT2 EMCN NPPA DHRS7 DCTD FBXO3 CBS LEPR ABCC11 SART3 NOS3 ACVR1 SLC37A2 DPEP1 ASRGL1 ALDH9A1 CFH GGTLC1 GGT1 HSD17B8 NFKB1 ALDH3B1 ALDH16A1 UBA52 ALOX5 ATP6V1B2 CANX AMPD3 AK5 APP MPP4 ALDH4A1 ALDH1A1 ABCC9 P3H1 ACP1 BDH2 ENPP1 PRLR ABCA5 H6PD ABCB5 DLD DHDDS CD38 MPI ARG2 PECR ANKAR OSGEPL1 PRDX4 ACSM3 ABCB1 GUSB ABCG4 IDE LAP3 PYGB CTH AMT MAPK14 LARS2 GBE1 HSD17B11 ALDH5A1 OGDH UXS1 ABCG2 ABCA9 PDPR ENTPD4 ABCC6 AMPD1 TXNRD3 ABCA6 CASK TYMS EEF1A2 DHRS9 ALPI GOT2 TNF NDOR1 PDE8A ATIC ENTPD8 GPX4 IMPDH1 ABCC4 ACAD11 HTRA2 SLC37A3 ALPG GGT5 BSG GALT CCDC6 ITGA2B G6PD AK7 ACADM GMPS APOA2 MRPS2 TGFA AK2 ABCC10 ABCB8 PPIA GOT1 ABCC8 FKBP2 AGMAT ACO2 ALDH3A1 PNP TP53RK ABCB9 MGST2 SDR9C7 ABCA12 POR TAP2 PFKL SLC37A4 ABCB4 ABCA2 PINK1 KHK MME CS GSTZ1 GPX5 ACSM5 YY1 MPP2 SOD2 ENTPD1 ASNS ABCA10 NDUFS2 ALDH3B2 E2F1 ABCD1 PRL AK1

Column: Table1.XLS-MG1655-Unnamed_1; Table1.XLS-Description_Human_Proteins-Proteins_identifier
Genes (163): ALPG ABCB9 AGMAT ACSM3 ABCB4 ENPP1 DHRS7 IDE EEF1A2 EMCN ALPI ABCB5 ABCD1 PRLR ABCA5 GSTA2 SLC37A2 SDR9C7 CFH ALOX5 E2F1 ALDH5A1 MME OGDH CBS GGT5 NOS3 CANT1 RPE PNP TNF H6PD ASNS GUSB PPIA PECR ABCC11 CASK AK2 ALDH3B1 MAPK14 TXNRD3 NPPB MGST2 GMPS SLC37A3 ATIC HSD17B8 AMPD1 ABCA9 YY1 GSTZ1 GGTLC1 P3H1 ACP1 ANKAR FBXO3 DERL1 GGT1 AMT PDE8A MRPS2 ATP6V1B2 TP53RK FKBP2 ABCB6 NMNAT2 ACVR1 ACAD11 ALDH9A1 UBA52 GOT2 MPP4 BDH2 ALDH1L1 ABCC8 DCTD OSGEPL1 TAP2 UBE2J1 ITGA2B ALDH3A1 ABCG2 PFKFB4 ALDH1A1 GPX4 MPI ABCG8 ABCC10 SART3 ABCC6 AK1 AK7 ACADM DLD CYP3A4 ENTPD8 PINK1 ACO2 SYVN1 NDUFS2 PDPR PRDX4 LEPR ABCA10 GOT1 APP CTH INS-IGF2 LAP3 CANX POR ABCA6 SLC37A4 NFKB1 ENTPD1 ENTPD4 ABCA12 ABCB1 AK5 ARG2 PFKL ABCC3 TYMS SOD2 CCDC6 OS9 PRL DHDDS ABCC4 GALT UXS1 G6PD IMPDH1 AMPD3 GBE1 NPPA ALDH4A1 ABCB8 HTRA2 ALDH16A1 TGFA CS PYGB HSD17B11 ABCC9 ALDH3B2 ABCG4 APOA2 GPX5 BSG ABCA2 SDR16C5 ACSM5 CD38 ASRGL1 MPP2 NDOR1 DHRS9 LARS2 KHK DPEP1 ABCG1
